Paper: PMC6755984
Source: Rummagene, which extracts columns of genes from supplementary tables. Genes are given as human symbols even where the study used another organism, and not in the table's order.

Column: 41388_2019_804_MOESM10_ESM.docx-1-GENE
Caption: Suppl. tables
Genes (12): CDH1, TWIST1, ZEB1, SLC5A5, FOXE1, SERPINE1, PAX8, EYA1, DICER1, SNAI1, NKX2-1, EYA2
